Paper: PMC11981629
Gene lists read by software from the paper's tables and supplementary files (Rummagene). Names were converted to human gene symbols, whatever the organism studied; row order is not kept.

Column: jciinsight-10-174600-s104.xls-Table_S2-DEG
Genes (717): ABCA3, ACKR3, ACOT9, ACP3, ACSM3, ACSS2, ACTG1, ACVR1C, ACVR2A, ADAMTS10, ADAP1, ADAP2, ADAT1, ADAT2, ADD2, ADGRE1, ADGRL1, ADM, ADRB1, ADTRP, AGK, AGO4, AGPAT4, AIF1, AIM2, AK5, AKAP5, AKAP6, ALDH2, ALS2CL, AMER2, AMIGO1, AMN, ANK1, ANKRD31, ANTXR1, ANXA9, APBA2, APLP2, AQP9, ARHGAP11A, ARHGAP18, ARHGAP24, ARHGAP32, ARHGAP35, ARHGAP5, ARHGEF4, ARHGEF40, ARMH1, ARPIN, ASB13, ASB2, ASGR1, ASTL, ATP1B1, ATP8A2, ATXN7L1, AUNIP, AXIN2, B3GAT1, BACH2, BAHCC1, BARD1, BASP1, BCAN, BCL2L11, BEND4, BEND5, BEX3, BICDL1, BIRC5, BIVM, BSN, BUB1, BUB1B, C19orf38, C1QA, C1orf162, C4BPB, C5AR1, C5AR2, CA13, CA6, CACHD1, CACNA1I, CACNA2D2, CADM2, CAMSAP2, CAPZA1, CARD9, CARMIL1, CARNS1, CATSPERE, CBFA2T3, CCDC141, CCDC149, CCNB2, CCR5, CD226, CD300C, CD300LB, CD300LF, CD74, CD80, CD9, CDA, CDC14B, CDC20, CDC42BPA, CDC42BPB, CDC45, CDC6, CDCA2, CDCA5, CDCA8, CDH2, CDH23, CDK1, CDK18, CDKN1A, CDKN3, CDYL2, CEBPA, CEBPB, CENPE, CENPF, CENPO, CENPW, CEP15, CEP152, CEP55, CEP70, CES1, CFAP97D2, CGN, CHD7, CHEK1, CHI3L2, CILP, CIMAP2, CKAP2L, CLDND1, CLEC11A, CLEC4D, CLEC4E, CLIC4, CLIC6, CLIP3, CLMN, CLN8, CMTM4, CNKSR2, CNN3, CNTN1, COL1A2, COL6A1, COL9A2, CPAMD8, CR2, CRB3, CREB3L2, CREG1, CRTAM, CRTAP, CRYAB, CRYBG3, CSTA, CTH, CTSF, CTSH, CTSL, CTSO, CUEDC1, CXCL13, CXCL2, CXCR2, CXCR3, CYB561, CYP1B1, CYRIA, DCAF13, DCBLD2, DCHS1, DCLK1, DDAH1, DENND5A, DEPDC1B, DIABLO, DIPK2A, DIXDC1, DLGAP1, DLL1, DMXL2, DNAJC6, DOCK4, DOK3, DPYSL2, DRC11, DSC1, DSCC1, DSEL, DST, DUSP2, DYNC2H1, DZIP3, E2F3, E2F7, E2F8, EDA, EDAR, EFHC2, EFNA5, EGR3, ELOVL5, EML5, EMP1, EOLA1, EPHB2, EPHX2, ERBB2, ESCO2, EVA1C, EVC, EVC2, EVPL, EXO1, EXPH5, FAIM2, FAM111B, FBP1, FCGR3A, FCRL3, FFAR2, FGD4, FGD6, FHIP2A, FLT3LG, FMNL2, FOXJ1, FPR2, FTL, FXYD7, FYN, GABBR1, GALM, GALNT6, GAS7, GATA2, GBP1, GBP4, GBP5, GDAP1, GEN1, GINS2, GLIS3, GLT1D1, GLUL, GNG7, GNPDA1, GOLGA8Q, GOLGA8R, GP5, GPC2, GPR141, GPR153, GPR160, GPR174, GPR19, GPR27, GRB10, GZMK, HAL, HCAR2, HDAC11, HHEX, HIP1R, HIPK2, HJURP, HKDC1, HMGB3, HNRNPLL, HOPX, HPCAL4, HRH2, HSPG2, ICA1L, ICOS, ID3, ID4, IDH2, IER3, IFIT2, IFITM3, IFT25, IGF1R, IGFBP4, IGFBP7, IL10, IL13RA1, IL1B, IL5RA, INSR, IPPK, IQSEC2, ITGA5, ITGAM, ITGB8, ITM2A, ITSN1, JAM2, JDP2, JPT1, KCNE1, KCNH2, KCTD15, KCTD3, KHDC1, KIAA0513, KIF11, KIF13A, KIF14, KIF18B, KIF23, KIF7, KLF11, KLF5, KLHL6, KLRF1, KPNA2, KRT18, KYNU, LAPTM4B, LATS2, LCNL1, LGALS1, LGMN, LILRA5, LILRB2, LIPT2, LMO2, LPCAT2, LRP1, LRP6, LRRC1, LRRC25, LTBR, LY86, MACC1, MAML3, MAP10, MAP1B, MAP1LC3A, MAPK10, MAPK11, MAPK12, MAPRE3, MARCKS, MARVELD1, MAST4, MB21D2, MCC, MCM10, MCM4, MEF2C, MELK, MEOX1, MERTK, MEST, MFAP3L, MFHAS1, MGAM, MGST3, MICU3, MID2, MILR1, MINDY1, MLXIP, MMP28, MPP2, MPP7, MPZL1, MRAS, MRC2, MS4A14, MS4A2, MS4A4A, MS4A7, MSC, MSR1, MT3, MTARC1, MUC16, MXRA7, MYO15B, MYO1C, NAP1L3, NAV2, NBEA, NBPF9, NCAPH, NDC80, NDRG2, NDST1, NEBL, NEDD4L, NEIL3, NEO1, NEXMIF, NFIC, NFIX, NHERF2, NLGN2, NLRP12, NLRP3, NME4, NMUR1, NOG, NPAS2, NR3C2, NRCAM, NREP, NTSR1, NUSAP1, OBSCN, OCM, OCRL, ORC1, OSBPL3, OSCAR, OSR2, OXNAD1, P2RX1, P3H4, PADI4, PAK1, PAM, PARD3B, PBK, PCDH1, PCDHGB5, PCLAF, PCNA, PCSK1N, PCSK4, PDCD1, PDE7A, PDE9A, PDK1, PDZD4, PELI2, PFKFB4, PFN1, PFN2, PGM2, PHACTR1, PHACTR2, PHEX, PHLDA2, PIGR, PKMYT1, PLA2G12A, PLAUR, PLEKHA8, PLEKHG2, PLK4, PLXDC1, POGLUT2, POLE2, POLQ, POU3F1, PPM1L, PPP1R26, PPP1R3E, PPT1, PRCD, PRKAG2, PRKCA, PRKCZ, PRKN, PRLR, PRMT2IP, PRRG4, PRRT1, PRXL2A, PTCH1, PTGDS, PTGS1, PTK2, PTPRO, PTPRS, PTTG1, PTX3, PYM1, PYROXD2, RAB11FIP1, RAB11FIP5, RAB20, RAB27A, RAB27B, RAB31, RAB32, RAB3D, RAD51AP1, RAD54L, RAI2, RALGPS2, RASGRP3, RBM11, RBM47, RBP7, RCAN3, REG4, RETREG1, RFC3, RFX2, RGMB, RGS18, RHOBTB3, RIMKLB, RIN1, RIN2, RIN3, RNASE2, RNF130, RNF144A, RNF144B, RNF152, RNF175, RNF217, ROBO1, RPS6KL1, RRAGD, RUSC2, RYR1, RYR2, S1PR3, SAMSN1, SASH1, SATB1, SATB2, SBF2, SCARA3, SDK1, SEMA3G, SEMA5A, SEPTIN10, SERPINB6, SERPINE2, SETD6, SFMBT1, SFRP5, SGK1, SH2D1A, SH3BP1, SH3RF3, SH3YL1, SHANK1, SHC2, SHCBP1, SHISA6, SIGLEC7, SIGLEC9, SIRPA, SIRPB2, SLC12A4, SLC12A6, SLC22A15, SLC25A35, SLC27A2, SLC37A2, SLC40A1, SLC44A1, SLC49A3, SLC4A5, SLC52A1, SLC5A5, SLC6A6, SLC7A8, SLC8A1, SMARCA1, SMIM10L2A, SMIM3, SMOX, SNED1, SNN, SNTG2, SNX9, SOAT2, SORBS1, SORT1, SOX4, SOX8, SOX9, SPAG5, SPAG6, SPARC, SPC24, SPEF2, SPI1, SPNS2, SRC, SRP54, ST3GAL6, ST6GALNAC3, STARD8, STK3, STXBP1, SUSD3, SVIL, SWAP70, SYNJ2, TANC2, TBC1D16, TBC1D8, TBC1D9, TBXA2R, TCEA3, TCF4, TCTN1, TEC, TENM1, TFCP2L1, THBS1, THBS4, THNSL2, TICRR, TIGIT, TIMP1, TIMP2, TJP1, TLR4, TLR8, TM6SF1, TMEM150B, TMEM170B, TMEM272, TMEM44, TMEM71, TMOD2, TNF, TNFAIP2, TNFRSF10D, TNFRSF9, TNFSF13, TNS3, TOX, TOX2, TPD52, TPST1, TRABD2A, TRAF5, TRAPPC1, TRAT1, TREM1, TRIM2, TRIO, TRIP13, TRPC1, TRPM2, TRPS1, TSHR, TSPAN17, TTC24, TTC28, TTK, TTN, TUBA4B, TUBB6, UACA, UBE2C, UBE2E2, UBXN10, UNC5B, UNC80, UPP1, USP44, UTS2, VAV3, VIPR1, VIPR2, VSIG1, VSTM1, VSTM2B, VWA7, WDFY2, WDFY3, WDR17, WDR19, WIPF1, WLS, WWC2, XKRX, YARS1, YPEL4, ZBED3, ZBTB18, ZBTB47, ZC3H12D, ZCCHC14, ZDHHC15, ZFHX3, ZMIZ1, ZNF135, ZNF165, ZNF229, ZNF232, ZNF250, ZNF358, ZNF516, ZNF610, ZNF618, ZNF629, ZNF662, ZNF667, ZNF711, ZNF827, ZSWIM1

Column: jciinsight-10-174600-s105.xls-Table_S3_DE_Peaks_up-Nearest_Ensembl
Genes (612): ABCB5, ABCC1, ABHD17A, ABI2, ABR, ACTRT2, ADAMTS17, ADAMTSL1, ADAT1, ADAT2, ADCY5, ADTRP, AIRE, AKAP8, ALG10B, ALPP, AMBRA1, AMN, ANK3, ANKRD12, ANKRD30BL, ANO2, ANXA2, ANXA6, APBB2, APOL5, APRT, ARHGAP25, ARHGAP39, ARHGEF16, ARID5B, ARL11, ASAH2, ASB6, ASXL1, ATF7IP, ATP13A1, ATP5MJ, ATP6V0E2, ATP6V1B1, ATXN1, ATXN7L3B, AUTS2, AXIN2, B4GALNT4, B4GALT3, BANP, BARD1, BARHL2, BCAS4, BCL11B, BORA, BRD1, BRI3BP, BRMS1L, BSX, C10orf90, C12orf42, C2CD5, C6orf58, C8orf33, CACNG6, CACUL1, CAMK2D, CAMK4, CAP1, CARS1, CCBE1, CCDC141, CCDC197, CCDC63, CCDC66, CCDC8, CCNB2, CCR2, CCSER2, CD101, CD248, CD27, CD38, CD48, CD6, CDH11, CDH2, CDH20, CDH4, CDK17, CDYL2, CEBPZOS, CELA2B, CELF2, CENPE, CENPF, CEP128, CEP70, CERT1, CFAP20DC, CHCHD5, CHD1, CHD9, CHI3L2, CHMP1B, CHRNA1, CHST15, CHST7, CLN6, CNIH1, CNIH3, CNTN6, CNTRL, COA1, COL22A1, COMMD6, COX7C, CPB2, CRCP, CRLF2, CRTAC1, CRTAM, CSNK2A3, CSRP3, CTAGE1, CTCFL, CTSG, CUL3, CWH43, CXCL5, CXCR4, CYP4F3, DAB2IP, DACT1, DCDC1, DCTN6, DDX47, DEFB115, DEPTOR, DFFB, DGKH, DHX35, DIPK2A, DIRAS1, DISP3, DKK2, DLG2, DLGAP1, DMRTB1, DNMT3A, DOCK10, DPEP1, DPH7, DPYSL2, DRD4, DTHD1, DTL, DUSP2, DUSP26, DUSP4, E2F5, EBAG9, EBI3, EBPL, EEIG2, EHHADH, ELMO1, EMB, ENSA, EOGT, EPC2, EPHA2, EPHA3, EPHA4, EPN1, ERICH1, ETDA, EVL, EYS, F12, FAAP20, FABP5, FAM153A, FAM169A, FAM177A1, FASLG, FBXO33, FCRL2, FCRL3, FCRL4, FGF22, FGF6, FGFR1OP2, FHIP2A, FMO3, FNDC10, FRMD4A, FRMPD3, FSHR, FUBP1, FXYD5, FYCO1, FYN, GABRG2, GABRQ, GAL3ST2, GALM, GALNT14, GBP4, GCNT2, GDA, GJD4, GK3, GMPR, GNAS, GNE, GOLT1A, GPBP1, GPR174, GPR35, GRAMD2B, GRAMD4, GRIN2A, GRM4, GSDMD, GTPBP4, GTSF1L, GXYLT1, H1-7, HAPLN1, HAS2, HELB, HINT1, HIVEP1, HLA-DMB, HLA-DRB1, HMBOX1, HMG20A, HNRNPC, HNRNPLL, HS3ST1, HS6ST1, HSBP1L1, HSPA13, HTR1A, HUS1B, HYCC1, ICOS, IER2, IFNLR1, IL10, IL1RN, IL23R, ILKAP, INPP4B, INPP5B, INSIG1, IRF4, JADE1, KAT6B, KCNN3, KCTD15, KCTD18, KDELR2, KDM2B, KIAA0040, KIAA1217, KIF11, KIF14, KIF18B, KIF21A, KLF9, KLK7, KMT2D, KNDC1, KRT36, KRTAP5-10, LAMB4, LARGE1, LARP1, LARP1B, LCK, LCLAT1, LDLRAD4, LGALS8, LGR6, LIAT1, LILRA4, LIMS1, LIPI, LOC102723475, LPP, LRATD1, LRP5, LRP8, LVRN, LYPD6, LYST, MACIR, MAF, MAFF, MAMLD1, MAN1C1, MARK2, MBNL1, MCF2L, MDH2, ME1, MEAK7, MED6, MELTF, METRNL, METTL8, MFAP1, MFN2, MGAT3, MIA, MIDEAS, MMRN1, MPHOSPH6, MRFAP1, MRPL36, MRPL48, MRPS28, MSL2, MTERF4, MUC12, MVK, MYL4, NAA11, NAB1, NADK, NAT10, NBPF12, NCK2, NCOR1, NDC80, NDUFAF5, NDUFAF6, NDUFAF8, NDUFB5, NELFCD, NFATC3, NFIC, NFYC, NGB, NHLRC3, NIBAN2, NIT2, NKX2-4, NLK, NLRC5, NOVA1, NPAS2, NPLOC4, NPM1, NPNT, NPS, NPTX2, NR1I2, NRARP, NSMAF, NSUN6, NT5C3A, NTRK1, NUPR2, NXN, OGDH, OLFM3, OR4E1, OSGIN1, OXNAD1, PABPC1, PACS2, PAG1, PAM, PBX3, PCARE, PCGF3, PDCD1, PDE1A, PDE4DIP, PER2, PEX2, PGAP1, PHACTR2, PHLDB1, PHLPP1, PHRF1, PIAS4, PID1, PIK3R4, PLCXD1, PLEKHG4B, PLK1, PLK2, PMAIP1, POTEA, POTEF, POU3F1, POU3F2, PPP1R16B, PPP4R3A, PPP6R1, PRDM1, PRIMA1, PRKCH, PRKCZ, PRKX, PRMT6, PRPS1, PRSS48, PTBP2, PTDSS2, PTPN12, PTPN21, PTTG2, PXDN, PYROXD1, QPRT, QTGAL, RAB40B, RABGAP1L, RAG2, RAI14, RALB, RANBP3, RANBP3L, RANBP6, RANBP9, RASEF, RASGRF2, RBM26, RBM47, RBMX2, RELT, RERE, RESF1, RGMA, RGPD2, RHBDD1, RHCG, RILPL1, RIN2, RNF114, RNF152, RNF223, ROCK1, RPH3A, RPS15A, RRP36, RTN4RL2, RUSC2, RYBP, SALL3, SAV1, SBNO2, SCAND1, SCGB1C2, SCIMP, SDF2, SDK1, SEMA4D, SENP2, SEPTIN9, SERPINB9, SET, SFI1, SH3BGRL3, SH3GL2, SH3YL1, SHANK3, SHISA2, SHOX, SIKE1, SIPA1L1, SIRPG, SKI, SKOR1, SLC11A1, SLC19A1, SLC1A2, SLC25A19, SLC25A46, SLC2A11, SLC38A8, SLC46A2, SLC52A1, SLC5A11, SLC6A11, SLC9A4, SLC9A9, SMIM43, SMOC2, SMS, SNAPC4, SNED1, SOX9, SP3, SPAG16, SPATA13, SPATA6L, SPMIP3, SPON2, SPRY3, SRGAP2C, SRPK2, ST3GAL2, ST3GAL4, ST6GALNAC3, ST8SIA1, ST8SIA4, STARD13, STAT5A, STEAP4, SUB1, SUDS3, SUGP2, SURF4, SVOPL, SWSAP1, SYNJ2BP-COX16, TAB2, TAGAP, TANK, TAX1BP1, TBC1D4, TBC1D5, TBCD, TBL1X, TBX15, TBXAS1, TCF7, TESPA1, TEX13A, TF, TIMM21, TLK1, TLL1, TMCC1, TMEM220, TMEM240, TMEM9, TMSB10, TMX4, TNFRSF19, TNFRSF8, TNFSF10, TNFSF18, TNIP2, TNS4, TOLLIP, TOM1, TOMM7, TOX, TOX2, TPRX1, TPX2, TRAF3, TRAK1, TRARG1, TRAT1, TRIB1, TRIP12, TRPC7, TRPS1, TSPAN17, TTC24, TTC34, TTC39C, TTC4, TVP23A, UBE2K, UBE2U, UFM1, UNC13D, UNC93B1, UQCRC2, USP22, USP36, UTP11, UXS1, VAC14, VIPR2, VNN2, VPS28, WASF2, WASHC2C, WDR59, WDTC1, WNT11, XPO1, YWHAE, YWHAQ, ZBED1, ZBTB38, ZC3H7A, ZDHHC7, ZFP37, ZFP64, ZFYVE21, ZMAT4, ZMYM2, ZMYND11, ZNF256, ZNF277, ZNF317, ZNF394, ZNF436, ZNF444, ZNF560, ZNF568, ZNF664, ZNF831, ZNF99

Column: jciinsight-10-174600-s105.xls-Table_S3_DE_Peaks_up-Gene_Name
Genes (613): ABCB5, ABCC1, ABHD17A, ABI2, ABR, ACTRT2, ADAMTS17, ADAMTSL1, ADAT1, ADAT2, ADCY5, ADTRP, AIRE, AKAP8, ALG10B, ALPP, AMBRA1, AMN, ANK3, ANKRD12, ANKRD30BL, ANO2, ANXA2, ANXA6, APBB2, APOL5, APRT, ARHGAP25, ARHGAP39, ARHGEF16, ARID5B, ARL11, ASAH2, ASB6, ASXL1, ATF7IP, ATP13A1, ATP5MJ, ATP6V0E2, ATP6V1B1, ATXN1, ATXN7L3B, AUTS2, AXIN2, B4GALNT4, B4GALT3, BANP, BARD1, BARHL2, BCAS4, BCL11B, BORA, BRD1, BRI3BP, BRMS1L, BSX, C10orf90, C12orf42, C2CD5, C6orf58, C8orf33, CACNG6, CACUL1, CAMK2D, CAMK4, CAP1, CARS1, CCBE1, CCDC141, CCDC197, CCDC63, CCDC66, CCDC8, CCNB2, CCR2, CCSER2, CD101, CD248, CD27, CD38, CD48, CD6, CDH11, CDH2, CDH20, CDH4, CDK17, CDYL2, CEBPZOS, CELA2B, CELF2, CENPE, CENPF, CEP128, CEP70, CERT1, CFAP20DC, CHCHD5, CHD1, CHD9, CHI3L2, CHMP1B, CHRNA1, CHST15, CHST7, CLN6, CNIH1, CNIH3, CNTN6, CNTRL, COA1, COL22A1, COMMD6, COX7C, CPB2, CRCP, CRLF2, CRTAC1, CRTAM, CSNK2A3, CSRP3, CTAGE1, CTCFL, CTSG, CUL3, CWH43, CXCL5, CXCR4, CYP4F3, DAB2IP, DACT1, DCDC1, DCTN6, DDX47, DEFB115, DEPTOR, DFFB, DGKH, DHX35, DIPK2A, DIRAS1, DISP3, DKK2, DLG2, DLGAP1, DMRTB1, DNMT3A, DOCK10, DPEP1, DPH7, DPYSL2, DRD4, DTHD1, DTL, DUSP2, DUSP26, DUSP4, E2F5, EBAG9, EBI3, EBPL, EEIG2, EHHADH, ELMO1, EMB, ENSA, EOGT, EPC2, EPHA2, EPHA3, EPHA4, EPN1, ERICH1, ETDA, EVL, EYS, F12, FAAP20, FABP5, FAM153A, FAM169A, FAM177A1, FASLG, FBXO33, FCRL2, FCRL3, FCRL4, FGF22, FGF6, FGFR1OP2, FHIP2A, FMO3, FNDC10, FRMD4A, FRMPD3, FSHR, FUBP1, FXYD5, FYCO1, FYN, GABRG2, GABRQ, GAL3ST2, GALM, GALNT14, GBP4, GCNT2, GDA, GJD4, GK3, GMPR, GNAS, GNE, GOLT1A, GPBP1, GPR174, GPR35, GRAMD2B, GRAMD4, GRIN2A, GRM4, GSDMD, GTPBP4, GTSF1L, GXYLT1, H1-7, HAPLN1, HAS2, HELB, HINT1, HIVEP1, HLA-DMB, HLA-DRB1, HMBOX1, HMG20A, HNRNPC, HNRNPLL, HS3ST1, HS6ST1, HSBP1L1, HSPA13, HTR1A, HUS1B, HYCC1, ICOS, IER2, IFNLR1, IL10, IL1RN, IL23R, ILKAP, INPP4B, INPP5B, INSIG1, IRF4, JADE1, KAT6B, KCNN3, KCTD15, KCTD18, KDELR2, KDM2B, KIAA0040, KIAA1217, KIF11, KIF14, KIF18B, KIF21A, KLF9, KLK7, KMT2D, KNDC1, KRT36, KRTAP5-10, LAMB4, LARGE1, LARP1, LARP1B, LCK, LCLAT1, LDLRAD4, LGALS8, LGR6, LIAT1, LILRA4, LIMS1, LIPI, LOC102723475, LOC728743, LPP, LRATD1, LRP5, LRP8, LVRN, LYPD6, LYST, MACIR, MAF, MAFF, MAMLD1, MAN1C1, MARK2, MBNL1, MCF2L, MDH2, ME1, MEAK7, MED6, MELTF, METRNL, METTL8, MFAP1, MFN2, MGAT3, MIA, MIDEAS, MMRN1, MPHOSPH6, MRFAP1, MRPL36, MRPL48, MRPS28, MSL2, MTERF4, MUC12, MVK, MYL4, NAA11, NAB1, NADK, NAT10, NBPF12, NCK2, NCOR1, NDC80, NDUFAF5, NDUFAF6, NDUFAF8, NDUFB5, NELFCD, NFATC3, NFIC, NFYC, NGB, NHLRC3, NIBAN2, NIT2, NKX2-4, NLK, NLRC5, NOVA1, NPAS2, NPLOC4, NPM1, NPNT, NPS, NPTX2, NR1I2, NRARP, NSMAF, NSUN6, NT5C3A, NTRK1, NUPR2, NXN, OGDH, OLFM3, OR4E1, OSGIN1, OXNAD1, PABPC1, PACS2, PAG1, PAM, PBX3, PCARE, PCGF3, PDCD1, PDE1A, PDE4DIP, PER2, PEX2, PGAP1, PHACTR2, PHLDB1, PHLPP1, PHRF1, PIAS4, PID1, PIK3R4, PLCXD1, PLEKHG4B, PLK1, PLK2, PMAIP1, POTEA, POTEF, POU3F1, POU3F2, PPP1R16B, PPP4R3A, PPP6R1, PRDM1, PRIMA1, PRKCH, PRKCZ, PRKX, PRMT6, PRPS1, PRSS48, PTBP2, PTDSS2, PTPN12, PTPN21, PTTG2, PXDN, PYROXD1, QPRT, QTGAL, RAB40B, RABGAP1L, RAG2, RAI14, RALB, RANBP3, RANBP3L, RANBP6, RANBP9, RASEF, RASGRF2, RBM26, RBM47, RBMX2, RELT, RERE, RESF1, RGMA, RGPD2, RHBDD1, RHCG, RILPL1, RIN2, RNF114, RNF152, RNF223, ROCK1, RPH3A, RPS15A, RRP36, RTN4RL2, RUSC2, RYBP, SALL3, SAV1, SBNO2, SCAND1, SCGB1C2, SCIMP, SDF2, SDK1, SEMA4D, SENP2, SEPTIN9, SERPINB9, SET, SFI1, SH3BGRL3, SH3GL2, SH3YL1, SHANK3, SHISA2, SHOX, SIKE1, SIPA1L1, SIRPG, SKI, SKOR1, SLC11A1, SLC19A1, SLC1A2, SLC25A19, SLC25A46, SLC2A11, SLC38A8, SLC46A2, SLC52A1, SLC5A11, SLC6A11, SLC9A4, SLC9A9, SMIM43, SMOC2, SMS, SNAPC4, SNED1, SOX9, SP3, SPAG16, SPATA13, SPATA6L, SPMIP3, SPON2, SPRY3, SRGAP2C, SRPK2, ST3GAL2, ST3GAL4, ST6GALNAC3, ST8SIA1, ST8SIA4, STARD13, STAT5A, STEAP4, SUB1, SUDS3, SUGP2, SURF4, SVOPL, SWSAP1, SYNJ2BP-COX16, TAB2, TAGAP, TANK, TAX1BP1, TBC1D4, TBC1D5, TBCD, TBL1X, TBX15, TBXAS1, TCF7, TESPA1, TEX13A, TF, TIMM21, TLK1, TLL1, TMCC1, TMEM220, TMEM240, TMEM9, TMSB10, TMX4, TNFRSF19, TNFRSF8, TNFSF10, TNFSF18, TNIP2, TNS4, TOLLIP, TOM1, TOMM7, TOX, TOX2, TPRX1, TPX2, TRAF3, TRAK1, TRARG1, TRAT1, TRIB1, TRIP12, TRPC7, TRPS1, TSPAN17, TTC24, TTC34, TTC39C, TTC4, TVP23A, UBE2K, UBE2U, UFM1, UNC13D, UNC93B1, UQCRC2, USP22, USP36, UTP11, UXS1, VAC14, VIPR2, VNN2, VPS28, WASF2, WASHC2C, WDR59, WDTC1, WNT11, XPO1, YWHAE, YWHAQ, ZBED1, ZBTB38, ZC3H7A, ZDHHC7, ZFP37, ZFP64, ZFYVE21, ZMAT4, ZMYM2, ZMYND11, ZNF256, ZNF277, ZNF317, ZNF394, ZNF436, ZNF444, ZNF560, ZNF568, ZNF664, ZNF831, ZNF99

Column: jciinsight-10-174600-s106.xls-Table_S4_DE_Peaks_down-Nearest_Ensembl
Genes (754): ABCA1, ABCB1, ACOT11, ACOT12, ACOXL, ACP3, ACSL6, ACTN1, ACVR1, ACVR1B, ACY3, ADA2, ADAM23, ADAM8, ADCY9, ADGRE1, ADORA2B, ADRB1, ADTRP, AGPAT4, AHCTF1, AHCYL2, AHR, AKT3, ALDH1B1, ALG10, ALKBH3, ALKBH5, ANGPTL4, ANKDD1A, ANKRD28, ANKRD33B, ANKRD50, ANO10, ANPEP, ANXA1, ANXA3, AP3B2, AP4E1, APBA2, APBA3, APCS, APPL1, ARFGEF2, ARFIP1, ARHGAP15, ARHGAP20, ARHGAP24, ARHGAP25, ARHGEF19, ARID3B, ARL6IP6, ARL8B, ARPIN, ARPP19, ARRB1, ARRDC2, ARRDC4, ASB8, ASTN2, ATG7, ATOX1, ATP10D, ATP5MC3, ATP8B3, ATP8B4, AXIN1, B3GLCT, B3GNT3, BACH1, BACH2, BAG3, BAIAP2L1, BATF3, BCKDHB, BCL2, BCO2, BMP10, BTD, C16orf96, C19orf12, C1GALT1, C5AR2, C6orf52, CABLES1, CACNA2D2, CACNA2D4, CALN1, CAMK2D, CAMK2G, CAMSAP1, CAPG, CAPS2, CARNS1, CASP8, CAST, CBR4, CCDC192, CCL20, CCL21, CCN6, CCND2, CCND3, CCNG1, CCSER2, CD109, CD180, CD1C, CD207, CD300LB, CD34, CD99, CDC16, CDC42EP3, CDCA4, CDCP1, CDH18, CDIP1, CDK14, CDKN2C, CDRT15, CEACAM1, CENPS-CORT, CEP78, CERS2, CFAP20, CFAP263, CFC1, CFC1B, CFP, CGRRF1, CHD6, CHD7, CHKA, CHMP3, CHRM2, CHRM3, CHST5, CIAO3, CIMAP3, CKAP4, CLCN4, CLDN14, CLDN34, CLEC11A, CLEC2L, CLIC3, CMIP, CMKLR1, CNIH3, CNPY1, COPG1, CORO1C, CORO6, CPAMD8, CPEB3, CPLX2, CPSF7, CR1, CRACDL, CREB3L2, CRYBA2, CSGALNACT1, CSNK1E, CTDSP2, CTIF, CTLA4, CTNNB1, CTR9, CTSB, CUBN, CUX1, CXCR2, CYB561D2, CYP2F1, CYP7A1, CYRIA, CYTH4, CYTIP, DBN1, DCLK2, DCTD, DDO, DDX3Y, DDX47, DENND3, DENND4A, DGKH, DHRS2, DIP2B, DIPK1A, DLEC1, DLG5, DMRT3, DNAH6, DNAJA2, DNM3, DOCK8, DOT1L, DPP4, DPYSL4, DRC8, DSEL, DSN1, DST, DSTN, DTWD2, DUSP22, DUSP5, E2F1, E2F2, ECHDC3, EDIL3, EEF2KMT, EEPD1, EFR3A, EGLN3, EGR3, EHF, EIF2S3, EIF4H, ELL, ELOVL6, EMILIN3, EMX2, EPAS1, EPHX2, EPS8L3, ERBB2, ERBIN, ERCC4, ETFBKMT, ETS2, ETV3, EVA1C, FAM124B, FAM135B, FAM13A, FAM20C, FAM241A, FAM9C, FAP, FAR2, FAT3, FBRSL1, FCGR3B, FCHO2, FEM1C, FER, FERMT3, FFAR2, FGFRL1, FHOD1, FNDC3B, FNIP2, FOS, FOXO1, FRAT2, FRMD4A, FSCN3, FYB1, FZD1, GABRB3, GABRP, GALC, GALR1, GARIN4, GAS2L1, GAS7, GCNT4, GDF15, GDPD5, GFI1, GGACT, GHITM, GINS4, GK3, GLG1, GLIPR2, GLUL, GNG2, GNLY, GOLIM4, GP5, GPC5, GPR153, GPR68, GPRIN3, GRIP1, GSE1, GSTO2, GTF2F2, GUSB, GZMB, H2AB2, H2BC6, HABP4, HAPSTR1, HEATR3, HELZ2, HEY2, HHEX, HK2, HLCS, HM13, HMG20B, HMX1, HPGD, HS3ST3B1, HSF5, ICA1L, IFIT2, IFNA1, IFNA14, IFNA2, IFNE, IFT38, IGF1, IGLL5, IKBKB, IKBKE, IL18BP, IL1R2, IL33R, IL36R, IL4I1, IL5RA, ILK, IMPDH1, INHBA, INO80D, INPP4A, INPP5A, INPP5D, INSR, ITGAM, ITGB1, JARID2, JAZF1, JUP, KANSL1L, KANSL3, KAZALD1, KBTBD11, KCNJ5, KDM8, KEAP1, KHDRBS2, KIF6, KIR2DL1, KLF2, KLF6, KLF7, KLHDC4, KLHL4, KLRC2, KLRC3, KLRD1, KMT2A, KNG1, KRT80, KYNU, LACTB, LACTB2, LAIR1, LAMB3, LAMTOR5, LATS2, LDAH, LDHB, LDHD, LFNG, LGMN, LILRB1, LIPA, LIPC, LITAF, LMBRD1, LMNA, LMO2, LONRF2, LONRF3, LOXL1, LPIN2, LRGUK, LSM10, LTBP4, LUZP2, LYN, LYPD6B, LYST, MAF, MAFB, MAP2K3, MAP3K13, MATK, MBNL1, MBOAT2, MBP, MCFD2, ME2, MED12, MED15, MEF2A, MEOX1, MESP2, METTL22, METTL2A, MFAP3L, MFSD8, MITF, MMP17, MOB3A, MPRIP, MPZL1, MRC2, MRPS14, MRTFA, MTAP, MTARC1, MTARC2, MTERF2, MTIF3, MTMR10, MTMR2, MXRA7, MYC, MYL12B, MYLK4, MYO1B, MYO3B, MYO6, NANOS2, NCALD, NDNF, NDRG1, NDST1, NDUFB9, NECTIN4, NEDD9, NEK9, NELFB, NET1, NEUROG3, NFATC1, NFIA, NFIB, NFKBIA, NHERF1, NHSL1, NIBAN2, NINJ1, NIPAL1, NME9, NMRK1, NMUR1, NOAZFP, NOD2, NOTCH2NLC, NOTCH3, NR3C2, NR4A2, NSUN7, NT5DC4, NUMBL, NXPH2, OLIG2, OR10G7, OR10V1, OR52K2, OSBPL5, OSR2, OXA1L, OXER1, PABPC4L, PAFAH2, PAIP2B, PARP10, PARP11, PDE1C, PDE3B, PDE4C, PDE7A, PDE8B, PDGFRB, PEDS1-UBE2V1, PELI2, PELO, PEX14, PGBD5, PGD, PHLDA1, PHLDA2, PIK3C3, PIK3R2, PILRA, PIP4K2A, PLAUR, PLCB4, PLCG2, PLCL1, PLCL2, PLD1, PLD3, PLEKHB1, PLEKHF2, PLEKHG3, PLEKHO2, PLXDC2, PLXNC1, PMFBP1, PNMA8B, PNOC, POLB, PON1, POR, PPARGC1B, PPCDC, PPIF, PPM1L, PPP1CA, PPP1R14C, PPP3R2, PPP4R3A, PRDM1, PRDM2, PRDM7, PRELID2, PREX1, PRKAG2, PRKCG, PRKN, PRMT7, PRNP, PROK2, PROP1, PRR5, PRRT1B, PRSS2, PRSS38, PRUNE2, PRXL2C, PSAP, PSMD1, PSTPIP1, PTCH1, PTEN, PTER, PTGER2, PTGER4, PTGES, PTGIR, PTH, PTP4A2, PTPN12, PTPN6, PTPRA, PTPRJ, PXDC1, PYGB, QSOX1, RAB11FIP5, RAB17, RAB18, RAD51B, RAD54B, RAG2, RAMP3, RAPGEF1, RARA, RARG, RASGEF1B, RASSF5, RBMS2, RGS17, RGS18, RGSL1, RHOB, RIC1, RNASE4, RNF130, RNF19A, RNF19B, RNF212B, ROCK1, ROR2, RORA, RPEL1, RPL22L1, RPS6KA2, RSPH1, RUNX2, S1PR1, SATB1, SAYSD1, SDCBP, SDK1, SEC22B, SEMA3E, SEPTIN11, SEPTIN9, SERP2, SESN1, SETX, SFRP5, SFTPD, SH3BP2, SH3GLB1, SHANK2, SIGLEC10, SIGLEC9, SIK3, SIPA1L3, SKAP2, SLC15A4, SLC1A3, SLC1A7, SLC25A24, SLC25A25, SLC30A1, SLC35F2, SLC36A4, SLC39A10, SLC43A2, SLC4A4, SLC66A3, SLC6A6, SLC7A7, SLCO2B1, SMAD3, SMAD7, SMIM20, SMKR1, SMLR1, SMYD3, SNTG1, SNX15, SNX20, SNX9, SORL1, SPAG9, SPEF2, SPMIP3, SPOPL, SPP1, SQSTM1, SRGAP2B, SRGN, SRL, SRSF3, SSR1, SSTR1, STARD8, STAT4, STH, STN1, STON2, STRIP1, STX11, STX3, STYX, SUCNR1, SVIL, SYNGR1, SYNJ2, SYT16, SYT17, SYTL3, TAF1B, TANC2, TANK, TBL1X, TDRD10, TEKT5, TGM2, TIMP1, TIPARP, TJP2, TLE4, TLR6, TMC1, TMCC3, TMED10, TMEM170B, TMEM18, TMEM184B, TMEM217, TMEM237, TMEM273, TMEM61, TMPRSS11F, TNFRSF21, TNIK, TNIP1, TNPO1, TNRC6B, TOB1, TOLLIP, TPRG1, TPST1, TRAPPC10, TREM1, TREML1, TREML2, TREX1, TRIL, TRIM40, TRIOBP, TRNT1, TSN, TSPAN16, TTC8, UBE2E3, UBL3, UBR2, UCN2, UCP1, UEVLD, UNC13A, UNC13C, UNC79, UPP1, VCAN, VDR, VGLL3, VPS13B, VPS37B, VRK2, VXN, WARS1, WASF3, WDR45B, WEE1, WIPF1, XDH, XYLT1, YWHAQ, ZBTB10, ZBTB16, ZBTB18, ZCCHC4, ZDHHC24, ZFP36L1, ZMYND11, ZNF205, ZNF28, ZNF471, ZNF608, ZNF611, ZNF648, ZNF727, ZNF787, ZNF831, ZNRF3

Column: jciinsight-10-174600-s106.xls-Table_S4_DE_Peaks_down-Gene_Name
Genes (757): ABCA1, ABCB1, ACOT11, ACOT12, ACOXL, ACP3, ACSL6, ACTN1, ACVR1, ACVR1B, ACY3, ADA2, ADAM23, ADAM8, ADCY9, ADGRE1, ADORA2B, ADRB1, ADTRP, AGPAT4, AHCTF1, AHCYL2, AHR, AKT3, ALDH1B1, ALG10, ALKBH3, ALKBH5, ANGPTL4, ANKDD1A, ANKRD28, ANKRD33B, ANKRD50, ANO10, ANPEP, ANXA1, ANXA3, AP3B2, AP4E1, APBA2, APBA3, APCS, APPL1, ARFGEF2, ARFIP1, ARHGAP15, ARHGAP20, ARHGAP24, ARHGAP25, ARHGEF19, ARID3B, ARL6IP6, ARL8B, ARPIN, ARPP19, ARRB1, ARRDC2, ARRDC4, ASB8, ASTN2, ATG7, ATOX1, ATP10D, ATP5MC3, ATP8B3, ATP8B4, AXIN1, B3GLCT, B3GNT3, BACH2, BAG3, BAIAP2L1, BATF3, BCKDHB, BCL2, BCO2, BMP10, BTD, C16orf96, C19orf12, C1GALT1, C5AR2, C6orf52, CABLES1, CACNA2D2, CACNA2D4, CALN1, CAMK2D, CAMK2G, CAMSAP1, CAPG, CAPS2, CARNS1, CASP8, CAST, CBR4, CCDC192, CCL20, CCL21, CCN6, CCND2, CCND3, CCNG1, CCSER2, CD109, CD180, CD1C, CD207, CD300LB, CD34, CD8B2, CD99, CDC16, CDC42EP3, CDCA4, CDCP1, CDH18, CDIP1, CDK14, CDKN2C, CDRT15, CEACAM1, CENPS-CORT, CEP78, CERS2, CFAP20, CFAP263, CFC1, CFC1B, CFP, CGRRF1, CHD6, CHD7, CHKA, CHMP3, CHRM2, CHRM3, CHST5, CIAO3, CIMAP3, CKAP4, CLCN4, CLDN14, CLDN34, CLEC11A, CLEC2L, CLIC3, CMIP, CMKLR1, CNIH3, CNPY1, COPG1, CORO1C, CORO6, CPAMD8, CPEB3, CPLX2, CPSF7, CR1, CRACDL, CREB3L2, CRYBA2, CSGALNACT1, CSNK1E, CTDSP2, CTIF, CTLA4, CTNNB1, CTR9, CTSB, CUBN, CUX1, CXCR2, CYB561D2, CYP2F1, CYP7A1, CYRIA, CYTH4, CYTIP, DBN1, DCLK2, DCTD, DDO, DDX3Y, DDX47, DENND3, DENND4A, DGKH, DHRS2, DIP2B, DIPK1A, DLEC1, DLG5, DMRT3, DNAH6, DNAJA2, DNM3, DOCK8, DOT1L, DPP4, DPYSL4, DRC8, DSEL, DSN1, DST, DSTN, DTWD2, DUSP22, DUSP5, E2F1, E2F2, ECHDC3, EDIL3, EEF2KMT, EEPD1, EFR3A, EGLN3, EGR3, EHF, EIF2S3, EIF4H, ELL, ELOVL6, EMILIN3, EMX2, EPAS1, EPHX2, EPS8L3, ERBB2, ERBIN, ERCC4, ETFBKMT, ETS2, ETV3, EVA1C, FAM124B, FAM135B, FAM13A, FAM20C, FAM241A, FAM9C, FAP, FAR2, FAT3, FBRSL1, FCGR3B, FCHO2, FEM1C, FER, FERMT3, FFAR2, FGFRL1, FHOD1, FNDC3B, FNIP2, FOS, FOXO1, FRAT2, FRMD4A, FSCN3, FYB1, FZD1, GABRB3, GABRP, GALC, GALR1, GARIN4, GAS2L1, GAS7, GCNT4, GDF15, GDPD5, GFI1, GGACT, GHITM, GINS4, GK3, GLG1, GLIPR2, GLUL, GNG2, GNLY, GOLIM4, GP5, GPC5, GPR153, GPR68, GPRIN3, GRIFIN, GRIP1, GSE1, GSTO2, GTF2F2, GUSB, GZMB, H2AB2, HABP4, HAPSTR1, HEATR3, HELZ2, HEY2, HHEX, HK2, HLCS, HM13, HMG20B, HMX1, HPGD, HS3ST3B1, HSF5, ICA1L, IFIT2, IFNA1, IFNA14, IFNA2, IFNE, IFT38, IGF1, IGLL5, IKBKB, IKBKE, IL18BP, IL1R2, IL33R, IL36R, IL4I1, IL5RA, ILK, IMPDH1, INHBA, INO80D, INPP4A, INPP5A, INPP5D, INSR, ITGAM, ITGB1, JARID2, JAZF1, JUP, KANSL1L, KANSL3, KAZALD1, KBTBD11, KCNJ5, KDM8, KEAP1, KHDRBS2, KIF6, KIR2DL1, KLF2, KLF6, KLF7, KLHDC4, KLHL4, KLRC2, KLRC3, KLRD1, KMT2A, KNG1, KRT80, KYNU, LACTB, LACTB2, LAIR1, LAMB3, LAMTOR5, LATS2, LDAH, LDHB, LDHD, LFNG, LGMN, LILRB1, LIPA, LIPC, LITAF, LMBRD1, LMNA, LMO2, LOC112268354, LONRF2, LONRF3, LOXL1, LPIN2, LRGUK, LSM10, LTBP4, LUZP2, LYN, LYPD6B, LYST, MAF, MAFB, MAP2K3, MAP3K13, MATK, MBNL1, MBOAT2, MBP, MCFD2, ME2, MED12, MED15, MEF2A, MEOX1, MESP2, METTL22, METTL2A, MFAP3L, MFSD8, MITF, MMP17, MOB3A, MPRIP, MPZL1, MRC2, MRPS14, MRTFA, MTAP, MTARC1, MTARC2, MTERF2, MTIF3, MTMR10, MTMR2, MXRA7, MYC, MYL12B, MYLK4, MYO1B, MYO3B, MYO6, NANOS2, NCALD, NDNF, NDRG1, NDST1, NDUFB9, NECTIN4, NEDD9, NEK9, NELFB, NET1, NEUROG3, NFATC1, NFIA, NFIB, NFKBIA, NHERF1, NHSL1, NIBAN2, NINJ1, NIPAL1, NME9, NMRK1, NMUR1, NOAZFP, NOD2, NOTCH2NLC, NOTCH3, NR3C2, NR4A2, NSUN7, NT5DC4, NUMBL, NXPH2, OLIG2, OR10G7, OR10V1, OR52K2, OSBPL5, OSR2, OXA1L, OXER1, PABPC4L, PAFAH2, PAIP2B, PARP10, PARP11, PDE1C, PDE3B, PDE4C, PDE7A, PDE8B, PDGFRB, PEDS1-UBE2V1, PELI2, PELO, PEX14, PGBD5, PGD, PHLDA1, PHLDA2, PIK3C3, PIK3R2, PILRA, PIP4K2A, PLAUR, PLCB4, PLCG2, PLCL1, PLCL2, PLD1, PLD3, PLEKHB1, PLEKHF2, PLEKHG3, PLEKHO2, PLXDC2, PLXNC1, PMFBP1, PNMA8B, PNOC, POLB, PON1, POR, PPARGC1B, PPCDC, PPIF, PPM1L, PPP1CA, PPP1R14C, PPP3R2, PPP4R3A, PRDM1, PRDM2, PRDM7, PRELID2, PREX1, PRKAG2, PRKCG, PRKN, PRMT7, PRNP, PROK2, PROP1, PRR5, PRRT1B, PRSS2, PRSS38, PRUNE2, PRXL2C, PSAP, PSMD1, PSTPIP1, PTCH1, PTEN, PTER, PTGER2, PTGER4, PTGES, PTGIR, PTH, PTP4A2, PTPN12, PTPN6, PTPRA, PTPRJ, PXDC1, PYGB, QSOX1, RAB11FIP5, RAB17, RAB18, RAD51B, RAD54B, RAG2, RAMP3, RAPGEF1, RARA, RARG, RASGEF1B, RASSF5, RBMS2, RGS17, RGS18, RGSL1, RHOB, RIC1, RNASE4, RNF130, RNF19A, RNF19B, RNF212B, ROCK1, ROR2, RORA, RPEL1, RPL22L1, RPS6KA2, RSPH1, RUNX2, S1PR1, SATB1, SAYSD1, SDCBP, SDK1, SEC22B, SEMA3E, SEPTIN11, SEPTIN9, SERP2, SESN1, SETX, SFRP5, SFTPD, SH3BP2, SH3GLB1, SHANK2, SIGLEC10, SIGLEC16, SIGLEC9, SIK3, SIPA1L3, SKAP2, SLC15A4, SLC1A3, SLC1A7, SLC25A24, SLC25A25, SLC30A1, SLC35F2, SLC36A4, SLC39A10, SLC43A2, SLC4A4, SLC66A3, SLC6A6, SLC7A7, SLCO2B1, SMAD3, SMAD7, SMIM20, SMKR1, SMLR1, SMYD3, SNTG1, SNX15, SNX20, SNX9, SORL1, SPAG9, SPEF2, SPMIP3, SPOPL, SPP1, SQSTM1, SRGAP2B, SRGN, SRL, SRSF3, SSR1, SSTR1, STARD8, STAT4, STH, STN1, STON2, STRIP1, STX11, STX3, STYX, SUCNR1, SVIL, SYNGR1, SYNJ2, SYT16, SYT17, SYTL3, TAF1B, TANC2, TANK, TBL1X, TDRD10, TEKT5, TGM2, TIMP1, TIPARP, TJP2, TLE4, TLR6, TMC1, TMCC3, TMED10, TMEM170B, TMEM18, TMEM184B, TMEM217, TMEM237, TMEM273, TMEM61, TMPRSS11F, TNFRSF21, TNIK, TNIP1, TNPO1, TNRC6B, TOB1, TOLLIP, TPRG1, TPST1, TRAPPC10, TREM1, TREML1, TREML2, TREX1, TRIL, TRIM40, TRIOBP, TRNT1, TSN, TSPAN16, TTC8, UBE2E3, UBL3, UBR2, UCN2, UCP1, UEVLD, UNC13A, UNC13C, UNC79, UPP1, VCAN, VDR, VGLL3, VPS13B, VPS37B, VRK2, VXN, WARS1, WASF3, WDR45B, WEE1, WIPF1, XDH, XYLT1, YWHAQ, ZBTB10, ZBTB16, ZBTB18, ZCCHC4, ZDHHC24, ZFP36L1, ZMYND11, ZNF205, ZNF28, ZNF471, ZNF608, ZNF611, ZNF648, ZNF722, ZNF727, ZNF787, ZNF831, ZNRF3
